Paper: PMC12279933
Source: Rummagene, which extracts columns of genes from supplementary tables. Genes are given as human symbols even where the study used another organism, and not in the table's order.

Column: 41467_2025_61927_MOESM1_ESM.pdf-4-GABRG1
Genes (6): GABRA1, GABRA4, GABRB2, GABRD, GABRG2, GABRG3

Column: 41467_2025_61927_MOESM1_ESM.pdf-5-GABRA4; 41467_2025_61927_MOESM1_ESM.pdf-6-GABRA4
Genes (9): GABRA5, GABRB1, GABRB2, GABRB3, GABRD, GABRE, GABRG1, GABRG2, GABRG3
